Source: Rummagene, which extracts columns of genes from supplementary tables. Genes are given as human symbols even where the study used another organism, and not in the table's order.

Genes (11): CCL3, CCL4, CSF3, CXCL1, CXCL10, FCGR2A, GAPDH, IL1B, IL1RN, IL6, TREM1
Column: jir-16-4617.nxml--Gene
Caption: to the 2−ΔΔCt method. The specific primer sequences of hub genes are shown in **Table 2**  qPCR PrimersGAPDHIL1BCCL4IL6CXCL1CXCL10CCL3CSF3FCGR2ATREM1IL1RN

Paper: PMC10590116
